Source: Rummagene, which extracts columns of genes from supplementary tables. Genes are given as human symbols even where the study used another organism, and not in the table's order.

Genes (31): IFIT5, IFI6, FSHR, PTX3, PDK4, GDF9, GTF2A2, VEGFA, CASP1, GPT, GADD45A, PLAUR, SOX2, IGF2BP3, SPARC, CA2, DAPL1, IRF7, DGAT2, ADAMTS4, HPSE, CDK20, POU5F1, DPP4, FOSB, EIPR1, IRF6, DDX39A, MSX1, ADAMTS1, HAS2
Column: 1471-2164-12-57.nxml--Gene_name
Caption: equivalent RNA quantities to the ones used for array hybridization, **1**  Pairs of primers that were used for validation of array dataGDF9MSX1IRF6SPARCHPSEDGAT2SOX2HAS2PTX3IGF2BP3ADAMTS1PDK4CCRKFOSBPOU5F1VEGFA18SGPTDAPL1IRF7GADD45ADPP4IFI6ADAMTS4CASP1IFIT5DDX39GTF2A2TSSC1FSHRPLAURCA2

Genes (7): ZP2, VEGFA, ADAMTS4, PTGR1, CASP1, ACTA1, GDF9
Column: 1471-2164-12-57-S20.DOC-0-Gene_symbol
Caption: Additionally, semi-quantitative RT-PCR validation of some selected genes also supports the microarray data (Figure **20**)  Additional file 20qRT-PCR validation of the microarray data showing the change in the expression levels of transcripts differentially expressed between GV oocytes and CCs. Transcripts marked by the minus sign indicate those over expressed in GV CCs  Click here for file

Genes (321): DUSP1, JUND, CAPN6, SP140, RTN3, SEMA6A, PARM1, PMEPA1, KIF2C, PLK2, DKK1, TYRO3, ERAP2, NFKBIZ, FRZB, IL33, RPGRIP1, NQO1, IRF7, TTC13, ALG13, GBP4, CAV2, PARP14, HAS2, SRRM2, KLF6, IL1RN, CTR9, LGALS3BP, OVOL1, PDPN, IRAK1, CXCL12, CCN1, EIF2AK2, LHFPL6, CHAC1, RALGPS1, DPP4, USP18, NCAPG, ENPP4, PRKCD, RSAD2, CXCL16, NDRG1, ZFP36, MCM5, KCTD15, CEP78, BHLHE40, ALDH1A2, GPT, CENPF, PSMB8, NDC80, SLC38A1, VNN1, KDR, RETREG1, PAX8, MRAP, CCND2, CCNE2, TSPAN5, IGSF1, PLCL2, COXFA4L2, TGFB2, MGP, RNF213, FOSB, ZC3HAV1, SNAI2, TBC1D7, ACE2, HOXA4, NUSAP1, KBTBD6, DHX58, ADGRE3, CDCA8, SNX31, ISG20, PRSS2, BTG2, ID1, MVK, NEDD9, HPSE, TIPE3, BAMBI, RIMS1, RBCK1, MXRA8, AMD1, STAT1, STC1, ACKR3, SHISA3, CHGA, PTPRB, MDK, MX1, B2M, CYB5A, PPP1R14C, RIGI, PPP1R15A, SLC13A3, IFI35, FILIP1, TNFRSF21, RTP4, MAGEH1, SLC35G2, EFNA5, F3, MFAP5, STEAP1, NELL2, PITX2, TRIM6-TRIM34, IGFBP5, CAV1, CDH11, KIF20A, HSPA5, FOXP4, THOC2, SFRP1, POLR1E, NDUFB11, SPARCL1, RASD1, MARCKSL1, MYC, PALMD, GCLM, MMP9, EXT1, IGFBP4, TMEM131, GOLGA7B, STARD5, ACSS2, GLS, SHCBP1, SIL1, MOCOS, TDRD7, EHD4, PALLD, IGFBP6, TRIM21, EGR1, DSC2, ZNF79, F2RL1, TROAP, ATAD1, CASP4, PPP1R3C, STEAP3, C1S, TACC3, JUNB, HSD3B1, SLC1A5, ADGRL4, FOS, ST3GAL1, RNFT1, PNPT1, RGS1, CDC42SE2, VEGFA, IFI6, AXIN2, BCL11A, IFI44, TRIB2, C5AR2, ABAT, SLC1A4, PID1, B3GALT2, PARP12, NTRK2, SFPQ, MIA3, ATF3, NEFM, HSD11B1, MMP11, ZNFX1, STARD13, NPM3, IRF9, FMO5, KCNE1, PTHLH, NR4A1, NUDT4, PARP9, IFIH1, LIG1, MREG, ARL4C, CLDN1, PRC1, ABCA3, PLAC8, GSTA1, PTGS2, GPM6A, SH3BGRL2, SERPINE1, OAS2, TMPRSS15, DAPL1, IFIT2, DIXDC1, FAM151B, TMEM54, JAKMIP1, MFAP2, HPS6, UBE2C, AGRN, OAS1, P3H2, KCNMA1, DDIT3, CRIPTO, SAMD9, TM4SF1, CRHBP, SOCS1, CD83, TREX1, OAF, TAP1, RSPO3, KLF4, ARAF, DAAM2, PLK3, RAD51AP1, XAF1, FN1, CCN2, TSPAN12, GCLC, AREG, GPRC5B, UBA7, SMYD4, FBXL15, TRIM25, AMPH, PVR, RDH10, GYPC, NOP53, RBM26, NETO2, IER2, ATP1A1, CRABP2, INF2, TEAD2, STRA6, PPM1K, RGN, THUMPD3, NCAPH, ID3, SGO1, ASPM, GBP5, SH3BP5, AURKA, PDLIM1, MOV10, ZNF74, AQP11, CHAC2, EFHC1, RBM47, GAS6, CLEC14A, CA13, GJA5, GADD45A, ARHGAP24, PXDN, OLR1, PRKCB, RBM24, CHL1, CDK6, CCDC69, IFITM1, DCLK1, GPAT4, ACTA1, ATF4, PAQR8, NR1H3, TRIM6, PDE3B, MMD, ERCC6, NCAM1, DCHS1, STEAP2, ISG15, JUN, ZNF653
Column: 1471-2164-12-57-S13.XLS-Tabelle1-Unnamed_2
Caption: are over expressed in CCs + OO and CCs - OO, respectively (Additional file **13**)  Additional file 13List of transcripts that are differentially expressed between CCs cultured with or without their oocyte  Click here for file

Genes (186): TUFM, GTF2F1, PCP4L1, STRAP, ACO1, BAP1, NET1, MECOM, JUN, SLC6A8, DDX56, GPX4, CNPY2, HEBP2, SBNO2, SCN5A, CARS2, PHF11, PYGO1, RNF121, MRPS9, WWTR1, MRPL10, TMEM237, WDFY1, NOS2, PSME2, NUB1, DHX8, MRPS6, AUH, TPMT, FEZ2, SF3B5, POLR2G, GAPDH, ZNF76, SLC7A7, CSF1R, CLPP, FMNL3, PPP4R1, PPP2R2B, IPO11, DOP1B, ACOT2, FBXO31, ENTPD5, CNOT9, AJUBA, TMC4, IRAG1, KIF1C, ERCC3, VPS37A, TPCN1, TRIM32, HADHB, CYC1, CHAF1B, STX5, GCA, PODXL, PTPN2, GPRC5C, PLEKHA4, AATF, NIPSNAP1, NUDCD3, ERP44, TSN, IP6K2, PPIB, EFTUD2, CHRNB1, TSC2, SLC2A1, POLR1H, PITRM1, ANAPC7, AARSD1, PIGC, TUBB, MTHFD2L, POLR2A, ATP2C2, STAG3, ACO2, MAP3K3, VPS4A, OGDHL, BMS1, CNDP2, RBM5, MID1IP1, ZNRD2, MRPL3, SART1, LEMD2, CBLB, EMG1, PSKH1, RCL1, ZNF521, NDUFA9, SEMA4A, GAK, EHD1, RAB35, PAXBP1, GFPT1, PDK4, DBNL, RGMB, NIPSNAP3A, TBC1D13, DNPEP, ZFAND2A, TNFRSF1A, RNMT, ADPRS, SGTA, AOX1, GGCX, MPRIP, ATPAF2, PENK, EIPR1, POLA1, ZDHHC4, DDX39A, AGFG1, SLC6A4, TM9SF4, HAX1, CEMIP2, MTUS1, APTX, QPCTL, PTTG1IP, MCRS1, EIF3A, DOCK6, COPZ1, CBS, ALAD, ZNF341, CCDC92, NHERF1, MRPL4, IFITM1, DHDH, FGD1, CDCA4, JAM3, FAIM, POMGNT2, ZCCHC3, LHFPL2, TKT, CDK20, PPFIBP2, SDHB, BPNT2, TBCE, UBE2R2, RGS3, TRAM2, SOX15, MAP3K14, SUCLG1, DIRAS1, FZD4, EPB41, CEP85, TTLL4, FILIP1, YIF1A, SYF2, PHF2, POLR1G, DNAJB1, MAP4K2, FASTKD4, PDZD11, PDCD11
Column: 1471-2164-12-57-S12.XLS-Tabelle1-Unnamed_2
Caption: are over expressed in OO + CCs and OO - CCs, respectively (Additional file **12**)  Additional file 12List of transcripts that are differentially expressed between oocytes cultured with or without their companion CCs  Click here for file

Genes (1589): HNRNPLL, SPOP, GBP5, NRM, IQCE, BCAR3, ARHGEF2, SUSD4, CYTIP, ARF3, LRP10, CREB1, DPH3, ADSS1, PDE4B, NME4, ALDOC, ARFRP1, LRRN2, MMP11, PSMB10, CDHR5, NADSYN1, MTARC1, NRP2, ARMCX6, SUCLA2, MYH9, DKKL1, SCYL2, TFPI2, CAPRIN1, RGS3, GSTO1, MAP7D3, SLC22A1, SVOP, ZNF74, MTX2, PACSIN3, SPON2, KCND1, RELL1, MPI, HM13, SNAI2, ENDOD1, ZCCHC10, LRRC3, CCDC17, KRI1, MXRA8, LARS2, EFNA5, GPC1, VASP, ALOX15, ENO2, JUP, SUGP1, NUDT17, MRPL36, COPZ1, NCOA7, BACH2, IL18BP, TLE4, SLC35G1, PKN1, TBC1D22A, PPP4R3A, APOA1, TPM1, DEF6, S100A14, SLC39A13, RBM19, RARRES2, ECHDC2, ANKRD26, IRF7, ST3GAL1, ZNF142, RPS27L, ITIH5, CXCL3, NDUFS8, GSTP1, STRN, SYNE1, ETNK2, ZC3H12A, ENDOG, PLD1, PEMT, RXRB, ISG20, PVR, AP4M1, FSTL3, CORO7, COL4A5, DEAF1, MAN2A2, CTSA, RPRD1A, MACROH2A2, MBTPS2, NSD3, SLC38A2, SERPINA1, LUM, TMEM63A, RTN3, SPON1, DTNA, PSMA2, PPFIBP1, IL20RB, SEMA4B, RAB14, CWF19L1, CCDC136, WDFY2, RIOK3, PPP2R5A, MEMO1, SPARC, CLN3, CENPB, S100A10, DSC2, COX15, SSBP4, ZNF565, ACKR3, TRMU, EPHA7, EXOSC1, FSD2, CNOT6, LRFN3, ECI1, RNF149, UBL4A, B9D2, RPUSD3, ITGA10, VEGFB, TMEM135, MXRA7, GATAD2A, RGMB, NUDT14, GLB1L, TMLHE, L2HGDH, NECTIN2, PPP1R3B, AMACR, SERPINB8, LAMA1, ASXL1, PAQR8, TTC13, COTL1, IFI35, SMPD2, FAM3C, MREG, FBXW5, LMCD1, HYAL2, GTF2IRD2, PYGO1, PSAT1, SERPINH1, RBM23, CHCHD5, RGS7, COLEC12, OSGEP, CDH11, FOXJ2, SPG11, KLK1, FILIP1L, RFC5, NFKBIZ, MAGI3, NAB2, CC2D1B, ARHGAP45, FKBP2, B4GALT7, BCAM, ISG15, URGCP, PLCB1, GATD3, RTP4, GFRA4, ITGB3BP, RASAL1, MSRA, TEX261, PDLIM7, RNH1, UFD1, ANAPC5, SAT2, PLEKHO2, TMX4, PIGT, DNAJC19, TSC22D3, PLEKHF1, TLN2, ARHGEF6, RBM43, ANXA10, TNFRSF6B, ATP1A2, CHGA, ZNF358, C1QTNF6, GYG2, THAP3, EMX2, GPS2, GRAMD1C, TGFB1I1, TSC1, KPTN, NAALAD2, LY6G5B, TRAPPC9, TNIK, AKAP4, SART1, PLSCR4, BTBD3, CDH17, PAAF1, MMP1, MAP3K6, FSHR, GZMK, PROKR2, GPNMB, DCP1B, TNFAIP6, SLC26A11, HMOX1, ZNF76, IFIT5, CXCL5, AGMO, BAK1, COL11A1, TGFB3, SERPINB1, SMTN, ANKRD10, H2AC25, SFPQ, EHD1, CH25H, G6PC3, CHST7, AIFM2, BCL10, PSAP, GLYAT, TRIB3, USP15, ETV4, NSUN4, ADGRF1, TIMP1, WIPF1, GLA, CRYGD, PEG3, ANGPT2, XAF1, ST7, RNASET2, GINS1, IL6, SAFB, PSMB8, CALCRL, ALAS2, ZNF688, COMTD1, ABCB6, PIGG, PRKAR2B, CHST10, GSS, TMEM54, TXNDC15, BRAF, OLR1, CTSL, ANXA6, HECTD3, JAM2, MRS2, ABHD14A, SH3BGR, ILK, TMEM204, TIMP2, TRIM27, ALS2CL, SLC25A34, LRRC41, SDC4, PDIA5, PLA2G7, IRF9, TCEAL1, SYNGR1, HMCN1, ALPK1, SORD, ALPL, RHOB, PARP8, UBE2J1, WBP4, C1R, DNASE1L1, CARTPT, OAS1, KAT2B, TFAM, ZNF213, IL33, DUS2, TLR3, CUL3, CEBPD, ZNF692, DNAJC24, HK3, DGAT1, NAT9, TYRO3, PIP5K1A, MFGE8, MAP3K12, ACSS1, RNF166, PHKG2, DCAF10, LPL, CSNK1E, CNKSR3, STARD7, NRBP2, POLR1A, BLVRB, LYPD3, ATAD3A, LSM10, LUC7L, ACAP1, DDO, PNKD, ITPK1, MATN2, IPO13, TMEM205, ZMYND8, RGS1, PRELP, HTR2A, FAM234A, GUCY2C, INTS5, TMEM120A, MAVS, ENSA, COXFA4L2, CA8, PFKM, GFRA2, DHRS4, PIP4P1, GMEB2, UCK1, FSCN1, UBE2G2, NMB, PDK4, ESM1, ARL6IP4, SLC7A5, WNT11, NDRG2, RGS19, ATMIN, PI16, CCDC68, DRG2, ZNF567, QPRT, ZNF432, PRUNE1, MPEG1, PHF20L1, MRPL57, SRRM1, CUX1, RIMKLB, PIGO, ZBTB24, WDR36, CUX2, THBS3, SLC12A4, SPAM1, FBP2, CREM, YIF1B, UBE3C, SMO, SLC38A1, HEMK1, B3GALT2, HMOX2, LRRC14, KRT6A, SLC27A1, FZD1, ZNF644, TCN2, CYB5R3, COL6A3, RNF217, SEC61B, CA14, HUWE1, THRA, ZC3HAV1, COL3A1, DENND4A, CFH, RNF135, ING3, COL4A1, YTHDC1, FXYD5, ADAMDEC1, TMEM156, SLC27A3, GORAB, CAPNS1, TPP1, ZNF667, CARHSP1, RPS4Y1, RRAS, DUS3L, KIRREL2, GJA1, OGDH, FAH, ARPC1B, MST1, SERPINA11, MMP16, KRT18, DDAH2, PARD3, CASP4, PPP1R7, PTPA, IFNAR2, RING1, USPL1, DUS4L, FKBP11, TNS1, CRYBB1, CCDC90B, TRAM1, CRYBA4, DHRS7, IL1RN, PLXNB2, LTB, CTSF, ALDH4A1, FATE1, SNRPN, ADAMTS1, MZF1, RNF157, TFR2, RRAGB, BEX5, SLC2A5, STC1, APOBEC3B, ZC3H7A, TIPE3, VPS36, PFKP, TKT, IL18, CCDC97, POLR3F, TSEN54, NAGA, BAMBI, AIG1, TMEM101, KRR1, BSPH1, SLC66A1, WDR37, PPOX, MAFF, TSPAN4, B4GALT5, TNFRSF1A, SUGP2, SLC6A15, ORAI3, AGO4, TMUB1, IFI6, CAV1, MRPL28, SRPX2, PEX7, SHISA3, SPARCL1, MIPEP, SP1, GCDH, IDH2, KTI12, ZDHHC17, TGIF1, CCND2, CXCL8, PDLIM3, DHRS3, SLC66A2, ALDH16A1, CHRNE, NR2F6, TRAF1, PI4KA, KCNH2, STEAP3, NT5C, THBS1, RNPC3, MED11, VAC14, PSMA1, SERINC2, THYN1, FUNDC1, UFSP2, ST3GAL4, UCKL1, ERAP2, PEX14, RCAN2, FOSB, TREX1, MICALL2, TARDBP, PTPN18, VCL, TCEA2, MACF1, TXK, PXDN, ECE1, MVK, ERI3, VMA12, ASPSCR1, HPS6, PLAC9, CREBZF, SRD5A1, PTGFRN, LTA4H, L3MBTL2, TSPAN6, TUBGCP2, GSN, LAMA5, DST, SLC35A4, TAF1D, AGTR1, CCM2, CSNK1D, RBMS2, PARP14, SLC25A25, DENND10, AKR7A2, MYL1, DPYSL2, GATA4, DCAF11, CD80, MBNL1, ANTXR2, ZDHHC14, LRRC2, GAS2L1, PDHB, ASH1L, EGFLAM, CABYR, CAMK1, PECAM1, SCYL1, HDAC5, ECH1, KRCC1, TICAM2, NCLN, MOCOS, GOLGA1, PPM1M, SFXN3, COG1, PLIN3, GPT, YIPF3, INSR, ENO3, MAGED2, CCNE2, CTSS, SNAPC5, LYST, IGSF1, EXOC2, ADCK5, CCDC80, SMPD3, FHL3, LPCAT3, RGN, ZBTB7C, CHI3L2, RPS6KA1, CCL25, MMP23B, GBA1, PHLDB3, PUM1, PLCD1, CYYR1, WBP1, PIGS, BDH1, STX18, PRKCSH, EPDR1, GZMB, GLI3, RBKS, CNDP2, TMEM68, NAT1, MX2, GLIPR2, ZMYM3, CTR9, SLC38A5, NOP53, NOTCH4, COP1, PBXIP1, OSBPL2, LCP1, MTARC2, ZNF350, ZGPAT, GPR65, PLOD3, GPRC5A, TMED7, GPR153, LAPTM5, CDIPT, THAP7, PTGR1, ANGPTL2, EHMT2, IMPDH1, PROC, MYH11, NES, ANKRD50, CRIM1, POLL, NDUFA5, ALG12, TMEM143, ZNF174, EIF4G2, SEMA5A, ERP27, MICALL1, SPNS1, KBTBD6, PLOD1, ATP5MK, MT2A, THBS2, REEP5, GCNA, HPS4, TMEM132A, COMMD4, PYCR1, LRRTM1, PPM1K, ABHD13, RSPH10B, ZMYM6, RNF123, IER2, PGF, TIMM22, SCARA5, TAMALIN, NEDD9, SCG2, PIP, GPRC5B, ELAC1, TOMM40L, PLEK2, TIA1, APBA3, INF2, SERPINB6, DHDH, TMEM131, MRPS25, KCNJ8, BIN1, TRPC6, JOSD2, DARS1, NKD2, CAVIN2, LRRC36, PFKL, MAP10, SRI, CENATAC, KRT8, ADAM33, NEK3, MAP7D1, ICA1, HSD3B7, PLAGL2, TSHZ2, AREG, SERPINE1, ADPRS, PRAF2, DDB2, SERF2, RETREG1, AGA, KLHL28, EIF2AK2, STXBP2, EPN2, TNRC6C, CDK6, ARHGAP10, APBB1, IGF1R, GABBR1, UAP1, CLIP2, APOM, DDX56, LOXL4, PENK, PDE7B, ACP5, RPS7, PMPCA, ARSL, ME3, SLC35A5, GRK5, TNRC18, PIK3IP1, CYB5R1, PPM1L, PRKCB, PLA1A, TACC2, CD99, ESR2, AP2B1, FLAD1, SLC35D2, EXOC1, AP4S1, ZSCAN16, ZKSCAN5, XCL1, NEFM, ODF2L, FTO, NANS, PTGS2, PRR15, APOE, POFUT3, CHID1, RNFT1, AKT2, ZNF48, NR5A2, PGC, IFITM1, MAPKAPK2, OTUB2, MARVELD1, DCPS, CXCL16, GRAP, VSNL1, RANBP10, PAQR3, IL27RA, NSF, SLC22A17, HSD3B1, VOPP1, TMEM64, HUS1, TLL2, WDR55, ELMO3, SLA2, DYSF, MVB12A, PCDH7, DTX1, CCN1, TMEM139, LARGE1, KIF21A, AK1, BTG3, SNX13, DCHS1, APRT, PDCD10, GALNT13, ADCY1, PDXK, ALDH5A1, ST3GAL5, FUT1, APOOL, GPN1, STAT1, MBNL2, PI15, HEXA, KLC1, NTRK2, AUP1, F2RL2, CXCL2, PAM, INPP5A, BCL2, GFUS, THUMPD3, PLAC8, ACE2, EPHX1, P2RY1, MAPK3, PPIL2, PHYKPL, COA4, DUOXA2, CD58, RNF170, EPS15L1, GNB1L, CCS, PNPLA6, MTHFS, VEGFA, GCLM, MYC, LAMB3, NFAT5, MIOX, METTL1, NELFCD, LTF, PTGDS, GSTA1, CALD1, SUMF2, ARSA, SEMA6B, NALCN, PTER, EIPR1, IGFBP6, ABHD12, CTSB, LCAT, ATG4B, BCHE, RCN3, JCAD, ME1, VAMP5, ATOSB, EMP3, MAP1A, COL4A4, KLHL24, MED24, CA13, SPHK2, ATP6V0E2, SNX7, ADSL, CTSK, NTN4, CITED1, NOC2L, PTGES, CLYBL, BAG5, ITPKA, WDR18, PSTPIP1, CCDC124, COL5A3, MON1A, CCDC8, A2M, TMEM170A, TTYH2, PRKAB1, CREB3L4, MAN2C1, SPAG16, QRSL1, SLC34A1, GRIK1, D2HGDH, KCNJ2, CHD2, RAMP1, RNASE12, HIVEP2, NCAM1, PRPF39, LGALS9, TIMP3, USP18, TCF21, RCSD1, ALG3, SERPINB2, CLDN11, MMP9, PANK4, ANGPT1, DHX9, PAFAH2, PTN, SSR1, WWC2, LPAR1, TBC1D20, PYROXD1, SLITRK2, HSPA2, CFLAR, COL4A6, PNMT, ST3GAL2, ERC1, SCAF11, CIAO3, DCXR, RAB11FIP4, RBM5, IFIH1, MRPL39, POMGNT1, ZNF740, MGP, HACL2, SKIL, STRA6, ST6GALNAC2, BAZ2B, CAPN2, TRIB2, FLNA, PRRT1, DMRTA2, NR5A1, DNAJC1, C3, CD83, ZFAND6, PIN1, ATP5F1D, H2AJ, EIF3F, TTLL3, SEMA6D, REG4, FBXL15, TUBGCP6, RABGGTA, CD37, SH3GL3, PEX11G, TRIM6-TRIM34, PCYT2, GTF2H4, RNF187, USP38, BYSL, SHF, SLC4A2, HPSE, HINT3, TCTA, S100A8, FKBP10, ARMCX1, LRSAM1, CHAC2, MFAP5, TRAPPC5, ASPH, CXCL12, UGT2B17, SNAP23, PLEKHG2, PHLDA1, IFI44, SERGEF, AMY2A, PNPO, USP3, MTMR10, EIF4EBP1, CHMP6, ADCY3, COMMD9, SLC25A12, PPP1R15B, PKD2, NTMT1, ZNF629, TMEM179B, THTPA, ELMOD3, AASS, GTF2IRD1, ABHD2, LIM2, BLVRA, APC, RBM3, ID2, IGSF10, ST3GAL3, SCAP, SLC29A3, MIA, GLT8D1, NDP, LRP5, GMPPB, C5AR2, ZNF292, NR1H3, OAS2, VPS13D, CA11, CDC42EP1, R3HCC1, DESI2, TMEM176A, COX6A1, MPV17, ALDH3B1, BAP1, SPG7, SGK1, SPRYD4, NOP14, TRPC1, KEAP1, SPPL2B, RERG, DAPK3, RBM26, MSTN, CD320, PARM1, DIP2C, UNC45A, ECRG4, TMEM129, ECD, DNLZ, DPT, PIGK, NFYA, HYAL1, EPB41L1, USF2, AFG1L, POLD4, PYGL, SLC25A37, SLC33A1, TM9SF4, YIPF1, HTRA1, ENY2, ERGIC3, SEC22A, ARHGEF19, CTU2, METAP1D, KRT15, MAP2, PRPF31, CYP11A1, PTK7, GSTK1, TMEM237, ZDHHC2, FADS2, SFXN2, GDNF, MRTO4, KCNMB4, AGBL5, FBXO38, APOA4, KCNE4, EIF2B5, BCKDHA, RPL37, TYW3, PEX11B, ETAA1, ARHGAP21, SCAMP4, AGRN, PTPRS, POLR1C, SNAP25, LONRF3, HEXD, TFPI, NCAPH2, B9D1, LNX2, CTNS, TAF6, KLF6, AASDHPPT, ANKRD12, TAPBP, CGRRF1, FLNB, DCAF4, INTS11, NDUFA2, GAL, DUSP23, SLCO4A1, PPP3CB, RASSF5, STX10, SIRT2, SARS2, FMO5, FXYD3, MRPS34, ACTG2, ABHD14B, IGF2, FST, PCSK7, ACAD9, ZFP2, SUPT4H1, BAHCC1, PSMG3, TTC14, MORF4L2, HNRNPL, STAT5A, NAP1L5, CYP27A1, HTRA4, LHPP, DIDO1, MCM3AP, RPL12, MRM2, FZD9, FAM13A, PHGDH, HERC5, MET, PNISR, STEAP2, PMEPA1, ZFR2, SORBS2, MMD, MTX1, ARL4C, STARD13, MAP6D1, ABCC3, SPTSSB, EMC2, PRSS12, EDNRA, ANGPTL4, CLEC2D, PTPRU, ZNF524, SEMA6A, TMEM140, UNC50, PTPRD, IL17RA, LRFN5, PI4K2A, GMDS, FBLN1, INSL3, NELL2, RCC2, GPM6A, APOD, GABRA2, ASCL1, FLT3LG, IFT80, DYNC2I1, PC, TNFRSF12A, AMH, PGM1, PTPRE, SFRP4, BLOC1S1, TM4SF1, LCK, TSPO, RALA, LMF1, ADAM9, PDLIM4, LGALS3BP, ZFAND2B, POLR3GL, TMPRSS2, S100A11, LHFPL6, AP3S2, XPO6, GPX7, PCYOX1L, TMEM220, RPL32, ANG, HSPA12B, NT5C3B, MDK, COL13A1, PYGB, AHSG, BCDIN3D, UGGT1, IFITM3, BRD2, TRIM38, S100A4, ADGRL4, MPST, SERPINA5, SOD3, HGS, GTPBP3, DCN, TSPAN12, ABTB1, LIN7B, ARAF, EWSR1, PAH, PGR, ADAMTS6, JMJD4, YPEL1, TGM2, OCIAD2, POSTN, DELE1, SYT1, GBP4, SLC2A6, RPS6KB2, PYCR2, PPIL1, KCTD18, ZCCHC17, AP2A2, MACROD1, FES, DCLK1, CPNE8, TMEM176B, MID1IP1, CREB3, TBC1D17, RPS6KL1, PRND, SELP, PLA2G10, IL4R, MRPL41, PXMP2, TMBIM6, SERPING1, PAX8, HS3ST5, SERPINC1, KHDRBS1, MBD1, GAA, BMP2, P4HTM, VPS39, BDH2, TEP1, EFNA4, LZTR1, POMT1, SULT2A1, RGL2, UBR4, N4BP1, NNAT, CITED4, PRICKLE3, SPIN2A, FBXO11, SLC39A11, WEE1, BCL11A, RPS8, TPRKB, HMGCL, PLEKHA5, DXO, CCNY, BCL2A1, COL22A1, POFUT2, IGFBP5, HECW1, RHBDD2, LDOC1, SV2A, IER5, RENBP, SYT4, CAPN6, EIF1, CHD3, ATP5ME, MARCKS, CLEC14A, UQCRC1, RC3H2, CTSH, NOL3, DDX5, MAPK13, PDCL, SH3BGRL, ATXN7L1, SLC13A3, ZNF653, MRPL23, TTLL12, CUL7, CACNA1H, MAP1LC3C, PTRH2, STK38L, NCEH1, FOXO4, P3H2, NDRG1, RBL1, C4A, PGPEP1, SELENOS, GALNT12, ARL2, RUSC1, GLDC, C1orf35, TMC6, SASS6, GPAM, ING1, JCHAIN, PRKCD, TCF25, COX19, CIDEB, ZSWIM6, EPC1, POGK, PIH1D1, MAOB, NEU1, ITGAV, DRC8, CA5B, FOXA3, MAPK14, GNPTG, COL4A3, MKKS, COQ10A, COMMD1, MFAP3, NUBP2, MFAP2, ABHD1, SMPD1, PGAP6, FAS, PAN3, MLYCD, DHRS12, ANKRD23, LSM5, SULT1A1, NDUFA7, STK26, AMIGO2, COL18A1, GJA5, CRBN, RIC8A, CDH8, TNC, GPR137, ZNF14, FLYWCH2, MAN1A1, MED9, NMI, RABAC1, DRC11, MDH1B, ACTC1, RNF213, VPS50, TPM2, UBAC2, PCDH10, ADAMTS5, SP140, GYPC, IL22RA1, ANKRD1, CCDC85B, KLHL10, UBA7, MAGEH1, FOS, OXT, PON3, ISY1, KLF10, CSNK1A1, SMARCD3, RNF215, PLN, CHST2, AP1G1, ARNT, CYP1A1, TNNI3, INPPL1, RIN1, TMED1, ETS2, TLNRD1, GUF1, RHOBTB2, ITPKC, HERC6, VNN1, BACE1, PNRC1, COL12A1, RAB29, SLC52A3, CAST, COMMD5, SLC45A2, BPHL, MEF2B, SIX5, ITGB3, RABEP2, TSSC4, CARS2, ANXA8, TRIM11, MIB2, NBL1, TOX2, GUCA1A, GABRB1, AGTRAP, GALNT16, HPS1, FUZ, MPZL1, CFP, PCOLCE, IGFBP4, GRK4, CD68, NPLOC4, DRC10, SAMD9, RPL7L1, C1QTNF1, FMOD, B3GAT3, AHNAK, AIP, DFFA, IQCK, NIBAN1, CRIPTO, WDR81
Column: 1471-2164-12-57-S6.XLS-Tabelle1-Unnamed_2
Caption: available online at http://www.ncbi.nlm.nih.gov/geo/ with GEO accession number GSE21005. The analysis showed that of 131**6**  Additional file 6List of transcripts that are expressed in both MII oocytes and CCs  Click here for file

Paper: PMC3045333 (part 2 of 2)
